Paper: PMC3772101
Gene lists read by software from the paper's tables and supplementary files (Rummagene). Names were converted to human gene symbols, whatever the organism studied; row order is not kept.

Column: jkst-2-e23931.nxml--Factor
Genes (5): STAT1, IRF1, STAT2, MYC, JUN
